Paper: PMC2664784
Gene lists read by software from the paper's tables and supplementary files (Rummagene). Names were converted to human gene symbols, whatever the organism studied; row order is not kept.

Column: 1472-6882-9-6-S1.doc-0-SYMBOL
Caption: the background intensity for one or more time points under evaluation. A total of **1**  Additional file 1Genes with minimum two-fold increase in adjacent time points. The data provided a list of all genes whose levels of expression are elevated at least two folds from one time point to the next time point  Click here for file
Genes (109): FBXL15, DUSP2, PLXNA3, RHOB, PDE4D, ECI1, DNAI2, FGFR1, NDST2, GADD45B, SLCO4A1, MBNL2, H2AC17, ID1, H2AC25, PLXNA1, RRAD, ZC3H12A, H2BC12L, IL6, RIN1, DEDD2, PSMD10, NOL10, SSTR1, PLEC, PPFIBP1, UBC, TFIP11, NUDT2, ZNF234, DUSP10, H3C4, CABIN1, IL1A, DDIT3, SLC4A5, H2AC6, TSC22D1, H2AC18, ARHGAP18, FOSB, DNAJB1, UBTF, ZBTB11, ZNF654, TENT5A, KLF5, GEM, HES1, JUN, HMOX1, SNAPC1, ZNF652, CLK1, JUNB, KRT17, DDIT4, INTS13, KIRREL1, ABL2, ITPR3, KLF2, ZFAND2A, RCE1, NEDD9, LAMA5, IER5, H4C8, TRIB1, PHLDA1, ANKRD27, MARCHF6, CDKN1A, CXCL8, GSTP1, TNFAIP3, CNPY3, IER5L, ZFP36, C5orf34, COPG2, H2AC20, SGK1, EGR1, DENR, CXCL2, CELSR3, ATF3, FOS, CCL5, TAOK1, H4C2, SLC38A2, CCL2, KLF4, DUSP5, OASL, STRIP2, HSPA1A, IER3, OVGP1, H4C5, ZNF682, N4BP2, NPAT, CRYAB, SLC35E1, DLG1

Column: 1472-6882-9-6-S2.doc-0-SYMBOL
Caption: A total of 47 genes were down-regulated in J8**2**  Additional file 2Genes with minimum two-fold decrease in adjacent time points. The data listed all genes whose levels of expression are suppressed at least two folds from one time point to the next time point  Click here for file
Genes (43): CNPY3, PLXNA3, SSTR1, TUBG1, IPO7, RAI1, DNAI2, H2AX, DEPDC1B, ABCA3, SURF2, AXL, PRPF8, NDST2, VPS11, MPV17L2, GABARAP, OVGP1, TAF15, ATP1B2, CMTM8, LUC7L3, APP, TMEM106B, UTP15, CABIN1, HDAC4, ING4, C5orf34, FLG, GOPC, ZBTB11, ECI1, TUBD1, NOL12, TPM1, MTMR6, RNF123, PPP3R1, POLR2K, ATG5, MAPK8IP3, ANKRD27

Column: 1472-6882-9-6.nxml--Gene_Symbol
Caption: associated with regulation of cell proliferation and positively associated with cell cycle arrest (Table **3**)  Frankincense oil-regulated growth inhibitory genes in J82 cellsGene SymbolIL8CLK1DLG1H2AFXING4KLF4NEDD9SSTR1CDKN1ADDIT3HDAC4IL1AIL6SNF1LK
Genes (29): PLAUR, AXL, PSTK, CMTM8, TRIB1, DUSP2, IL6, ABL2, PPP3R1, DLG1, SGK1, DUSP10, DUSP5, CXCL2, IL1A, TAOK1, PTPN23, CCL5, PLXNA3, CLK1, MTMR6, RCE1, CCL2, CDKN1A, PLXNA1, CXCL8, SSTR1, NUDT2, FGFR1

Column: 1472-6882-9-6.nxml--Unnamed_0
Genes (13): CLK1, CXCL8, IL1A, H2AX, HDAC4, DLG1, CDKN1A, IL6, SSTR1, KLF4, DDIT3, ING4, NEDD9
